Gene lists read by software from the paper's tables and supplementary files (Rummagene). Names were converted to human gene symbols, whatever the organism studied; row order is not kept.

Genes (754): AAMP, ABHD3, ABHD4, ABHD5, ABLIM1, ACAT2, ACOT2, ACSS2, ACVR1, ADAMTS1, ADAT2, ADAT3, ADO, ADRA1B, AGPAT4, AGTPBP1, AIM2, AIRIM, AMIGO1, AMIGO2, AMOTL2, ANKRD16, ANKRD36, ANKRD36C, ANKRD50, ANKRD54, ANXA1, APBB2, APOBR, AQP7, ARG2, ARHGAP21, ARHGAP29, ARHGAP32, ARHGAP40, ARHGAP42, ARHGAP8, ARHGEF35, ARID3B, ARID4A, ARL14EP, ARL17A, ARL4A, ARL8A, ARRDC3, ARRDC4, ASXL2, ATF3, ATG16L2, ATP2B1, ATXN1, ATXN7L3B, B4GALT4, BCL2A1, BCL2L1, BCL6, BCO2, BCORL1, BDNF, BICDL1, BLID, BMAL1, BMP2, BMP2K, BMP6, C11orf91, C12orf43, C1QL1, C1QL4, C1orf35, C2orf42, CA5B, CAB39L, CABP2, CABYR, CALHM2, CAVIN1, CBFA2T2, CBFA2T3, CBL, CCDC144A, CCDC166, CCDC68, CCDC82, CCN2, CCND1, CCNG2, CCNL1, CCSER2, CD101, CD58, CDC37L1, CDK5R2, CDKL5, CEACAM6, CEBPD, CEMIP, CEP152, CES1, CFAP20DC, CFAP53, CFAP69, CGB3, CGB8, CHD2, CHMP2B, CIMAP1D, CITED2, CKM, CLCN6, CLDN1, CLDN23, CLK3, CNN3, COG2, COL5A3, COPB1, CORO2A, COX4I2, COX6B2, CPEB2, CREB5, CREBRF, CREM, CRY1, CSF1, CSGALNACT2, CTAG2, CTSC, CTTNBP2NL, CXADR, CXCL10, CXCL11, CXCL3, CYB5R1, CYP24A1, CYP51A1, CYTH1, CYTL1, DAB2, DBP, DDX54, DENND5A, DENND6B, DHCR7, DKK1, DLGAP4, DMTF1, DNAJB4, DNAJB9, DNAJC1, DNHD1, DNMBP, DSC2, DUSP10, DUSP6, DUSP8, DYRK3, ECHDC2, EDA2R, EDN1, EDRF1, EEIG2, EFNA1, EFNA2, EGR1, EHBP1L1, EIF1B, EIF2AK3, EIF5, ELK3, EMP1, EMSY, ENTPD3, ENTPD7, EPHX1, EPPK1, ERF, ERG, ERN1, ERRFI1, ESPN, ETNK1, ETS2, EXPH5, EZR, FAM161A, FAM174C, FAM217B, FAM50B, FAM86B1, FANCB, FASTKD3, FBXL18, FBXL2, FBXL3, FCHO1, FCN2, FDFT1, FDPS, FGF2, FGF5, FGFBP1, FGFR1OP2, FHDC1, FJX1, FKBP15, FLI1, FOSB, FOXA1, FOXO3, FRK, FSD1L, FST, FTCD, FZD10, FZD8, GADD45A, GADD45G, GATA1, GATA3, GATC, GBP3, GCAT, GCNA, GEM, GGNBP2, GJB2, GJB4, GK, GLA, GLUD1, GNAI3, GNAT1, GNRH2, GOLGA8M, GPCPD1, GPR135, GPR160, GPRASP1, GRAMD1B, GRAPL, GRB7, GRHL1, GSX2, GTF2IRD1, GXYLT2, H1-0, H1-4, H3-3A, H3C15, H3C6, HAS2, HBA1, HBEGF, HBM, HBP1, HCAR3, HERPUD1, HES1, HMGCR, HMGCS1, HOXA2, HOXD10, HSD17B7, HUS1B, HYCC1, ICAM1, ID1, ID3, IDI1, IER5L, IFIT2, IFIT3, IFIT5, IFNAR2, IGFALS, IGFBP3, IGFBP5, IL11, IL17D, IL24, IL33, IL36G, IL4R, INSIG1, INSIG2, INTS6, IQGAP3, IRF2BP2, IRF2BPL, IRS2, ISG20, ISG20L2, ISM2, ITFG2, JUN, JUNB, JUND, KAZALD1, KCNA6, KCNF1, KCNK1, KCTD6, KDM5B, KDM6A, KDM6B, KDM7A, KIF1B, KIF9, KLC1, KLF11, KLF2, KLF3, KLF6, KLF7, KLHDC8B, KLHL24, KLHL5, KMT2A, KMT2E, KNOP1, KPNA7, KRAS, KRTAP1-5, KRTAP5-2, KRTAP6-2, L3HYPDH, LACTB, LACTBL1, LCMT2, LCNL1, LDLR, LGALSL, LHX3, LIAT1, LIF, LIPG, LMCD1, LMO7, LONRF1, LPIN1, LRATD1, LRRC37B, LRRC73, LSMEM1, LYPD2, LYPD8, MACC1, MAD1L1, MADCAM1, MAP1B, MAP2K4, MAP3K14, MAP3K8, MAPK15, MAPK6, MAPK7, MARK1, MARS2, MASTL, MATCAP2, MB21D2, MBNL2, MCRIP1, MGA, MGAM2, MGST3, MICAL2, MICB, MID1, MIDN, MKNK1, MLF1, MMP10, MMP24OS, MMP3, MPP1, MRPL41, MSL1, MSMO1, MST1, MT1F, MTHFD2L, MTHFSD, MTNR1A, MTURN, MUCL1, MYADML2, MYC, MYCN, MYD88, MYLIP, MYPN, NAB2, NABP1, NAMPT, NBEAL1, NBPF20, NCCRP1, NEU1, NFATC2IP, NFIL3, NFKB1, NFKBIA, NFKBIZ, NIFK, NINJ1, NKPD1, NKX6-3, NLRP3, NOC3L, NOL8, NPC1, NPIPB15, NPW, NR4A3, NR6A1, NSUN6, NUAK2, NUTM2D, NUTM2F, NXF1, NXPH3, OBP2A, OBP2B, ODAD1, ODF2L, OGA, OGT, OLFML2A, OPHN1, OR2A1, OR2A4, OR2A7, OR2D2, OR2M5, OSBPL9, OTUD1, OTUD3, OXSM, OXSR1, OXT, PACRGL, PALLD, PALM, PALMD, PARP16, PAX7, PCMTD2, PDCL3, PDE10A, PDP1, PDP2, PELI1, PEX12, PFKFB2, PGGT1B, PGM2L1, PHETA2, PHF21A, PHF23, PHKG2, PHLDA3, PHLDB2, PHLPP2, PHTF1, PIERCE2, PIGA, PIK3R1, PIM3, PIN1, PIP4P1, PLAU, PLD6, PLEKHA8, PLK2, PLPP3, PNPLA8, POC1A, POLB, POLK, POLR1G, PPP1R10, PPP1R12B, PPP1R3F, PPP1R9B, PPP2R3A, PPP2R5C, PPT2, PRDM1, PRDM10, PRM2, PRMT6, PRTFDC1, PRTG, PRXL2C, PSPC1, PTAFR, PTBP2, PTHLH, PUS1, RAB44, RAB8B, RABGEF1, RAD51, RAD51D, RAD9A, RADIL, RAP1B, RAPH1, RASGEF1B, RASSF8, RBBP6, RCAN3, RDH11, RFX3, RFX7, RGS2, RHOB, RHOQ, RHOV, RIMBP3, RIMKLB, RIOX2, RIT1, RMND5B, RNF145, RNF2, RNF217, RNF224, RNPS1, RPL31, RPS12, RRAGC, RRS1, RSF1, RTN4, RTP5, RWDD2A, S100A10, SAA1, SAA2, SAMD4A, SAMD9, SAMTOR, SANBR, SATB1, SBK1, SC5D, SCARF2, SCD, SCML1, SCYL2, SEC61A2, SEMA3A, SEPSECS, SERAC1, SERPINB1, SERTAD3, SFN, SFR1, SGTB, SH2D3A, SHC4, SHISA2, SHOC1, SIN3A, SIN3B, SKP2, SLC10A5, SLC10A6, SLC12A7, SLC16A6, SLC17A5, SLC22A13, SLC22A14, SLC26A2, SLC26A6, SLC2A3, SLC30A7, SLC36A4, SLC38A4, SLC66A2, SMAD2, SMAD4, SMCO2, SNX18, SNX7, SORBS3, SOS2, SOWAHC, SOX7, SOX9, SPATS2L, SPCS2, SPDYA, SPRY1, SPSB1, SQLE, SRGAP2B, SRSF7, SSH1, STARD4, STC1, STX1B, STXBP1, SUMO4, SUOX, SUPT3H, SWAP70, TAMM41, TAS2R10, TBC1D2, TBC1D3E, TBX19, TCIM, TESK2, TET1, TFAP4, TGFBR1, TIMCC, TIMM8A, TLCD1, TLL1, TM4SF1, TMA7, TMEM132D, TMEM154, TMEM215, TMEM217, TMEM235, TMEM255A, TMEM263, TMEM52B, TMEM59L, TMEM91, TMPRSS11D, TNF, TNFAIP8, TNFRSF21, TNFSF10, TNFSF14, TNFSF15, TOB1, TOR1AIP1, TPM4, TPSB2, TPST1, TRAF6, TRIM16, TRIM58, TRIM67, TRNAU1AP, TRNT1, TROAP, TRPC1, TRPS1, TRPV3, TSC22D2, TSEN15, TSEN2, TSPAN10, TSPAN14, TSPAN32, TSPYL2, TTC14, TTC36, TUBA3E, TUBB2A, TULP3, UBE2E1, UBE2Q2, UBL4B, UBXN7, UQCRB, USH1G, USP12, USP17L17, USP17L20, USP17L22, USP32, USP35, VCF1, VCX2, VCY, VGLL3, VNN1, VSTM2L, WDR19, WDR27, WDR3, WDR47, WEE1, WIPI1, WNT9A, XRCC1, XYLT2, YOD1, YPEL5, YWHAH, YY1AP1, ZBTB21, ZBTB43, ZC3H12A, ZFAND2A, ZFYVE1, ZHX2, ZMYM5, ZNF12, ZNF121, ZNF143, ZNF165, ZNF189, ZNF215, ZNF253, ZNF26, ZNF274, ZNF385C, ZNF414, ZNF417, ZNF420, ZNF430, ZNF431, ZNF444, ZNF468, ZNF485, ZNF500, ZNF518A, ZNF544, ZNF550, ZNF551, ZNF567, ZNF57, ZNF579, ZNF614, ZNF624, ZNF639, ZNF678, ZNF689, ZNF750, ZNF814, ZNF823, ZNF841, ZNF845, ZNF85, ZNF860, ZNF862, ZNF888, ZNF93, ZNHIT2, ZSCAN1, ZSCAN10, ZSCAN5B
Column: mmc4.xlsx-DEG-Gene_information; mmc3.xlsx-DEG-Gene_information
Caption: Multimedia component 4

Genes (756): AAMP, ABHD3, ABHD4, ABHD5, ABLIM1, ACAT2, ACOT2, ACSS2, ACVR1, ADAMTS1, ADAT2, ADAT3, ADO, ADRA1B, AGPAT4, AGTPBP1, AIM2, AIRIM, AMIGO1, AMIGO2, AMOTL2, ANKRD16, ANKRD36, ANKRD36C, ANKRD50, ANKRD54, ANXA1, APBB2, APOBR, AQP7, ARG2, ARHGAP21, ARHGAP29, ARHGAP32, ARHGAP40, ARHGAP42, ARHGAP8, ARHGEF35, ARID3B, ARID4A, ARL14EP, ARL17A, ARL4A, ARL8A, ARRDC3, ARRDC4, ASXL2, ATF3, ATG16L2, ATP2B1, ATXN1, ATXN7L3B, B4GALT4, BCL2A1, BCL2L1, BCL6, BCO2, BCORL1, BDNF, BICDL1, BLID, BMAL1, BMP2, BMP2K, BMP6, C11orf91, C12orf43, C1QL1, C1QL4, C1orf35, C2orf42, CA5B, CAB39L, CABP2, CABYR, CALHM2, CAVIN1, CBFA2T2, CBFA2T3, CBL, CCDC144A, CCDC166, CCDC68, CCDC82, CCN2, CCND1, CCNG2, CCNL1, CCSER2, CD101, CD58, CDC37L1, CDK5R2, CDKL5, CEACAM6, CEBPD, CEMIP, CEP152, CES1, CFAP20DC, CFAP53, CFAP69, CGB3, CGB8, CHD2, CHMP2B, CIMAP1D, CITED2, CKM, CLCN6, CLDN1, CLDN23, CLK3, CNN3, COG2, COL5A3, COPB1, CORO2A, COX4I2, COX6B2, CPEB2, CREB5, CREBRF, CREM, CRY1, CSF1, CSGALNACT2, CTAG2, CTSC, CTTNBP2NL, CXADR, CXCL10, CXCL11, CXCL3, CYB5R1, CYP24A1, CYP51A1, CYTH1, CYTL1, DAB2, DBP, DDX54, DENND5A, DENND6B, DHCR7, DKK1, DLGAP4, DMTF1, DNAJB4, DNAJB9, DNAJC1, DNHD1, DNMBP, DSC2, DUSP10, DUSP6, DUSP8, DYRK3, ECHDC2, EDA2R, EDN1, EDRF1, EEIG2, EFNA1, EFNA2, EGR1, EHBP1L1, EIF1B, EIF2AK3, EIF5, ELK3, EMP1, EMSY, ENTPD3, ENTPD7, EPHX1, EPPK1, ERF, ERG, ERN1, ERRFI1, ESPN, ETNK1, ETS2, EXPH5, EZR, FAM161A, FAM174C, FAM217B, FAM50B, FAM86B1, FANCB, FASTKD3, FBXL18, FBXL2, FBXL3, FCHO1, FCN2, FDFT1, FDPS, FGF2, FGF5, FGFBP1, FGFR1OP2, FHDC1, FJX1, FKBP15, FLI1, FOSB, FOXA1, FOXO3, FRK, FSD1L, FST, FTCD, FZD10, FZD8, GADD45A, GADD45G, GALNT8, GATA1, GATA3, GATC, GBP3, GCAT, GCNA, GEM, GGNBP2, GJB2, GJB4, GK, GLA, GLUD1, GNAI3, GNAT1, GNRH2, GOLGA8M, GPCPD1, GPR135, GPR160, GPRASP1, GRAMD1B, GRAPL, GRB7, GRHL1, GSX2, GTF2IRD1, GXYLT2, H1-0, H1-4, H3-3A, H3C15, H3C6, HAS2, HBA1, HBEGF, HBM, HBP1, HCAR3, HERPUD1, HES1, HMGCR, HMGCS1, HOXA2, HOXD10, HSD17B7, HUS1B, HYCC1, ICAM1, ID1, ID3, IDI1, IER5L, IFIT2, IFIT3, IFIT5, IFNAR2, IGFALS, IGFBP3, IGFBP5, IL11, IL17D, IL24, IL33, IL36G, IL4R, INSIG1, INSIG2, INTS6, IQGAP3, IRF2BP2, IRF2BPL, IRS2, ISG20, ISG20L2, ISM2, ITFG2, JUN, JUNB, JUND, KAZALD1, KCNF1, KCNK1, KCTD6, KDM5B, KDM6A, KDM6B, KDM7A, KIF1B, KIF9, KLC1, KLF11, KLF2, KLF3, KLF6, KLF7, KLHDC8B, KLHL24, KLHL5, KMT2A, KMT2E, KNOP1, KPNA7, KRAS, KRTAP1-5, KRTAP5-2, KRTAP6-2, L3HYPDH, LACTB, LACTBL1, LCMT2, LCNL1, LDLR, LGALSL, LHX3, LIAT1, LIF, LIPG, LMCD1, LMO7, LONRF1, LPIN1, LRATD1, LRRC37B, LRRC73, LSMEM1, LYPD2, LYPD8, MACC1, MAD1L1, MADCAM1, MAP1B, MAP2K4, MAP3K14, MAP3K8, MAPK15, MAPK6, MAPK7, MARCHF9, MARK1, MARS2, MASTL, MATCAP2, MB21D2, MBNL2, MCRIP1, MGA, MGAM2, MGST3, MICAL2, MICB, MID1, MIDN, MKNK1, MLF1, MMP10, MMP24OS, MMP3, MPP1, MRPL41, MSL1, MSMO1, MST1, MT1F, MTHFD2L, MTHFSD, MTNR1A, MTURN, MUCL1, MYADML2, MYC, MYCN, MYD88, MYLIP, MYPN, NAB2, NABP1, NAMPT, NBEAL1, NBPF20, NCCRP1, NEU1, NFATC2IP, NFIL3, NFKB1, NFKBIA, NFKBIZ, NIFK, NINJ1, NKPD1, NKX6-3, NLRP3, NOC3L, NOL8, NPC1, NPIPB15, NPW, NR4A3, NR6A1, NSUN6, NUAK2, NUTM2D, NUTM2F, NXF1, NXPH3, OBP2A, OBP2B, ODAD1, ODF2L, OGA, OGT, OLFML2A, OPHN1, OR2A1, OR2A4, OR2A7, OR2D2, OR2M5, OSBPL9, OTUD1, OTUD3, OXSM, OXSR1, OXT, PACRGL, PALLD, PALM, PALMD, PARP16, PAX7, PCMTD2, PDCL3, PDE10A, PDP1, PDP2, PELI1, PEX12, PFKFB2, PGGT1B, PGM2L1, PHETA2, PHF21A, PHF23, PHKG2, PHLDA3, PHLDB2, PHLPP2, PHTF1, PIERCE2, PIGA, PIK3R1, PIM3, PIN1, PIP4P1, PLAU, PLD6, PLEKHA8, PLK2, PLPP3, PNPLA8, POC1A, POLB, POLK, POLR1G, PPP1R10, PPP1R12B, PPP1R3F, PPP1R9B, PPP2R3A, PPP2R5C, PPT2, PRDM1, PRDM10, PRM2, PRMT6, PRTFDC1, PRTG, PRXL2C, PSPC1, PTAFR, PTBP2, PTHLH, PUS1, RAB44, RAB8B, RABGEF1, RAD51, RAD51D, RAD9A, RADIL, RAP1B, RAPH1, RASGEF1B, RASSF8, RBBP6, RCAN3, RDH11, RFX3, RFX7, RGS2, RHOB, RHOQ, RHOV, RIMBP3, RIMKLB, RIOX2, RIT1, RMND5B, RNF145, RNF2, RNF217, RNF224, RNPS1, RPL31, RPS12, RRAGC, RRS1, RSF1, RTN4, RTP5, RWDD2A, S100A10, SAA1, SAA2, SAMD4A, SAMD9, SAMTOR, SANBR, SATB1, SBK1, SC5D, SCARF2, SCD, SCML1, SCYL2, SEC61A2, SEMA3A, SEPSECS, SEPTIN10, SERAC1, SERPINB1, SERTAD3, SFN, SFR1, SGTB, SH2D3A, SHC4, SHISA2, SHOC1, SIN3A, SIN3B, SKP2, SLC10A5, SLC10A6, SLC12A7, SLC16A6, SLC17A5, SLC22A13, SLC22A14, SLC26A2, SLC26A6, SLC2A3, SLC30A7, SLC36A4, SLC38A4, SLC66A2, SMAD2, SMAD4, SMCO2, SNX18, SNX7, SORBS3, SOS2, SOWAHC, SOX7, SOX9, SPATS2L, SPCS2, SPDYA, SPRY1, SPSB1, SQLE, SRGAP2B, SRSF7, SSH1, STARD4, STC1, STX1B, STXBP1, SUMO4, SUOX, SUPT3H, SWAP70, TAMM41, TAS2R10, TBC1D2, TBC1D3E, TBX19, TCIM, TESK2, TET1, TFAP4, TGFBR1, TIMCC, TIMM8A, TLCD1, TLL1, TM4SF1, TMA7, TMEM132D, TMEM154, TMEM215, TMEM217, TMEM235, TMEM255A, TMEM263, TMEM52B, TMEM59L, TMEM91, TMPRSS11D, TNF, TNFAIP8, TNFRSF21, TNFSF10, TNFSF14, TNFSF15, TOB1, TOR1AIP1, TPM4, TPSB2, TPST1, TRAF6, TRIM16, TRIM58, TRIM67, TRNAU1AP, TRNT1, TROAP, TRPC1, TRPS1, TRPV3, TSC22D2, TSEN15, TSEN2, TSPAN10, TSPAN14, TSPAN32, TSPYL2, TTC14, TTC36, TUBA3E, TUBB2A, TULP3, UBE2E1, UBE2Q2, UBL4B, UBXN7, UQCRB, USH1G, USP12, USP17L17, USP17L20, USP17L22, USP32, USP35, VCF1, VCX2, VCY, VGLL3, VNN1, VSTM2L, WDR19, WDR27, WDR3, WDR47, WEE1, WIPI1, WNT9A, XRCC1, XYLT2, YOD1, YPEL5, YWHAH, YY1AP1, ZBTB21, ZBTB43, ZC3H12A, ZFAND2A, ZFYVE1, ZHX2, ZMYM5, ZNF12, ZNF121, ZNF143, ZNF165, ZNF189, ZNF215, ZNF253, ZNF26, ZNF274, ZNF385C, ZNF414, ZNF417, ZNF420, ZNF430, ZNF431, ZNF444, ZNF468, ZNF485, ZNF500, ZNF518A, ZNF544, ZNF550, ZNF551, ZNF567, ZNF57, ZNF579, ZNF614, ZNF624, ZNF639, ZNF678, ZNF689, ZNF750, ZNF814, ZNF823, ZNF841, ZNF845, ZNF85, ZNF860, ZNF862, ZNF888, ZNF93, ZNHIT2, ZSCAN1, ZSCAN10, ZSCAN5B
Column: mmc4.xlsx-DEG-Unnamed_2; mmc3.xlsx-DEG-Unnamed_2
Caption: Multimedia component 4

Genes (21): ACVR1, BMP2, CSF1, CXCL10, CXCL11, CXCL3, EDA2R, IFNAR2, IL11, IL17D, IL24, IL33, IL36G, IL4R, LIF, TGFBR1, TNF, TNFRSF21, TNFSF10, TNFSF14, TNFSF15
Column: mmc5.xlsx-Sheet1-Table_S4_List_of_cytokine_receptor-encoding_genes_associated_with_pro-_and_anti-inflammatory_responses_and_wound_healing_process; mmc5.xlsx-Sheet1-Unnamed_2
Caption: Multimedia component 5

Paper: PMC9834007
